Paper: PMC9700691
Gene lists read by software from the paper's tables and supplementary files (Rummagene). Names were converted to human gene symbols, whatever the organism studied; row order is not kept.

Column: 41467_2022_34873_MOESM7_ESM.xlsx-Target_Information-EntrezGeneSymbol
Genes (1105): AKT2, CMA1, THBS2, TEK, HGFAC, NBL1, CCL26, HSD17B10, AMH, EIF5, VSIR, NTN1, FGF23, TNFRSF13B, ATP5F1B, KREMEN2, CCL17, PAK5, TNFRSF10B, PGF, TGFB1, VEGFD, KLK12, MYC, TLR4, IFNGR1, PTN, EEF1B2, TNFRSF8, RNF43, YWHAB, SERPINA4, CHI3L1, LGALS7, HAVCR2, PRKACA, SERPINE1, ISG15, CLC, HDAC8, CDC37, DDC, OCIAD1, GPT, CFH, CD163, TIMP3, CCL3L1, ABL1, TNF, ERBB2, GSTP1, PRL, CST5, YES1, EFNB3, PTPN11, PAK3, PGM1, EFNA4, PCNA, HHLA2, CLU, IL18RAP, TGFBR3, CST6, SMPDL3A, MET, SIGLEC7, AMIGO2, CCL16, CEBPB, EIF5A, CAMKK1, NAAA, IGFBP1, EPHA3, PRSS2, TNC, EIF4H, KLK7, REG1A, LEPR, WFIKKN2, APOL1, PIK3CG, HSPA1A, IL18R1, PRSS1, DLL4, PDXP, F2, PSMA6, IL1A, SELP, IL18BP, TK1, RPS3A, PIGR, NTF4, BTK, C5, CTF1, MDM2, NEGR1, NRCAM, PECAM1, GZMB, DKK3, ITIH4, IL6ST, NAMPT, PIAS4, STK16, STAT6, SGTA, PON1, CRELD1, HAMP, CD59, CHST2, IL36B, ACVRL1, TNFSF15, SUMO3, VCAM1, CHGA, FLRT1, MAPK14, UBB, CD63, DKK1, TYRO3, LGMN, CXCL5, JAM3, KAT6A, ADIPOQ, ADGRE2, ZNRF3, KLRF1, IL7, ANG, BCL2A1, CHST6, TGM3, CDH5, CST7, MST1, SSRP1, TFF3, BMPER, GRK2, ROBO2, IL17RC, HS6ST1, FLRT2, STAT1, IGFBP7, PRSS3, HP, LTF, CD48, LGALS3, ADGRG5, MBD4, MMP12, SET, SIGLEC6, PRSS22, COLEC12, NOG, ENTPD3, BID, H2AZ1, HGF, CXCL12, TNFRSF13C, CTSD, SLPI, SEMA3E, EPO, CD5L, PEBP1, SERPIND1, DAPK2, FAM107A, TPI1, MDH1, TNFRSF9, TNFRSF17, PDGFB, OSM, OLR1, CRIPTO, ESD, GP6, TGFB3, PLXNC1, ESR1, TNFSF14, CA9, LTBP4, GPC3, HDGFL2, MMP16, RSPO2, BCL2L1, ENPP7, EPHA10, SCGB2A1, IL12RB2, AIMP1, JAML, CCL24, IL17RB, FAM3B, YWHAQ, IL11, MBL2, MATK, LGALS4, EIF4A3, CCL18, MAPK1, ROR1, NUDCD3, CD300C, FSTL3, DCN, HEMK2, CTSS, MIF, IL24, DNAJB1, IL10RB, TNFRSF1A, IL25, RETN, AGT, AHSG, MCL1, MAP2K2, ADAMTS15, PRKCG, CCN2, CLEC1B, CA2, RPS6KA5, LY86, CST2, ANXA6, CHRDL1, ULBP2, FUT5, GPI, AGRP, TNFRSF18, CD22, ICAM3, IL17RA, THPO, IMPDH1, ACY1, DKKL1, ABL2, TNFSF18, P4HB, FCAR, LGALS8, KRAS, EFNA5, SCARF1, TNFRSF19, NOTCH3, PES1, SPTAN1, CPB2, IFNB1, TOP1, RB1, CCL4L1, PDCD1LG2, ANXA2, PDGFRA, PROK1, LYZ, BMP10, BAD, CCL27, DKK4, SIRPA, CST1, TNFRSF21, L1CAM, CFD, IL3, CTSZ, PA2G4, PRLR, CHEK1, HK2, ALDOA, ICOS, PFDN5, TLR2, NCR1, ARPP19, STAT3, SPINT2, FAM3D, CDC42BPB, COL8A1, NLGN4X, PDGFA, CYP3A4, BMPR1A, STX1A, HAT1, TNFRSF6B, FLT3LG, PDK1, STC1, TNFSF8, ENTPD1, RNASEH1, KLK3, PRTN3, TPSG1, TSLP, HIPK3, MYBPC1, CCL15, DSCAM, REG4, PSMD7, CRLF2, KIR2DL4, ACVR1B, CD83, ENO1, S100A6, AFP, RAC1, CYCS, BCAM, FYN, IFNG, SLAMF7, TF, CSNK2A1, SERPINF1, SMOC1, DSC3, S100A7, RAN, RTN4R, ACP1, NMT1, FABP1, EPHB4, TFF1, IGFBP5, LILRB1, CCL22, HJV, FGF4, RSPO3, PTEN, CCL5, SAA1, LRRTM3, BGLAP, MMP17, CD80, CTSH, FCGR2A, ERBB3, CAMK1D, IGFBP2, OPCML, GFAP, ANGPTL3, LYN, CHIT1, GPC5, TXNDC12, KLK14, CFI, CFB, IL20RA, PPA1, ETHE1, AZU1, F11, KLK11, LTA, TNFRSF1B, PDE7A, IGF2R, ADAM9, CKB, C7, MAPKAPK5, IL6R, SERPINA10, SELL, LGALS2, CNTN5, BMP1, IL22RA1, IL23R, C6, PGLYRP1, RXFP1, IL1R2, SERPINA1, NRP1, GPC6, RBM39, SHC1, MSR1, CLEC7A, ANXA1, SERPINC1, IDE, MMEL1, CPNE1, FGF20, AMN, PLA2G5, SST, IFNA2, NCR3, IL1R1, ENTPD5, AKR1A1, CAMK2B, INS, FGF16, CCL28, GHR, CASP2, FGR, NOTCH1, IL1RN, BDNF, APOD, ISLR2, CD207, NPPB, APOM, FGF12, MAPT, SEMA6B, CSF2, GRAP2, BMPR2, EPOR, S100A9, FGF7, BIRC7, IL2RG, EDAR, GPD1, MAPK11, SOD1, AGER, IMPDH2, CXCL16, TEC, IL5RA, UBC, ICAM1, MAPK12, IGFBP6, PAPPA, CFC1, FCGR3B, IL1RAP, GRP, MRC2, ATP5PO, GP1BA, NME2, CD55, CAST, IFNGR2, AREG, MMP9, COL23A1, MMP10, LRRTM1, PAK6, UBE2L3, MAPK13, SPHK1, ERP29, FASLG, MB, CCL1, FGF8, MMP2, FCGR2B, TNFRSF10D, GSN, NID2, MST1R, RGMB, IL4R, FAP, IL27RA, PPBP, LBP, GNLY, APP, GDF2, XCL1, ADAMTS13, MRC1, CNTN2, HSPA8, IL13RA1, MAP2K3, C3, KLRK1, GPC2, APOA1, IFNL2, TNFSF11, PSME1, GAS1, H3C1, CXCL11, IBSP, CNTN4, SIGLEC9, CA6, TNNI3, CMPK1, ZAP70, LILRB2, MATN3, FGFR4, CDH1, SMAD2, HTRA2, SOD2, F9, FGFR1, ADAMTS4, KLK4, CCDC80, COMMD7, TKT, PARK7, PEX5, APOE, ENO2, RAD51, CD226, CD27, HAAO, CD244, NXPH1, HSP90AB1, PRDX1, GPNMB, JAG2, IL33R, FAS, CDH3, EGFR, NTRK1, IL19, FGF5, FLT4, KLK8, LRIG3, ESM1, EFNA3, GZMA, VEGFC, IFNL1, THBS4, PROS1, ADAMTS5, HMGN1, PTHLH, SPOCK2, KIT, EPS15L1, MSN, HINT1, TNFAIP6, LCORL, DLL1, GFRA2, ICOSLG, CD33, AIP, IL37, PLAU, DYNLL1, IL20, PPP3R1, TAGLN2, GH1, PKM, CKM, GCKR, HNRNPK, GOT1, IL2RA, BCL2, MAPK3, CDNF, FGF2, FGFR2, POMC, LGALS9, CSRP3, IGF1, CNDP1, FCRL3, CD86, PRKCQ, CCL20, DSC2, KYNU, ERBB4, FCN3, MFRP, ARID3A, TNFSF4, WFIKKN1, ADAM12, ACP5, BRF1, MFGE8, CD209, PSMA1, PDE9A, S100A4, UBE2I, HIF1A, IGF1R, CRYZL1, LRRK2, MIA, RPS27A, F3, C1QBP, MMP7, LIN7B, CD109, PSMA2, ROBO3, UBE2G2, PAFAH1B2, SIGLEC14, FGF19, SRC, PLAUR, XPNPEP1, CFHR5, YWHAZ, MED1, EHMT2, GAPDH, SPINT1, PGAM1, NTRK3, ALCAM, NOTCH2, CPE, FLRT3, GNS, REN, JAM2, LAYN, CSF3, CTSF, COL18A1, MPO, LRP8, MSLN, DCTN2, UBE2N, UCHL1, RPSA, RELT, CD4, ULBP1, VEGFA, SNAP25, IL17D, PGK1, KPNA2, DBNL, IL36A, CXCL13, CLEC11A, GZMH, CASP3, CADM3, CTSA, LEP, ESAM, MAPKAPK2, AIF1, IL17A, BPI, DNAJC19, IDUA, METAP2, CXCL9, SCT, TPSB2, TNNT2, CDH2, KIR3DS1, NTN4, CTSC, EREG, TNFRSF11B, IL15RA, CNTFR, DSG1, SERPINA3, CSF1R, CCL11, PTPN6, SFRP1, XRCC6, GDNF, FER, VTN, DDR1, CCL3, FGF10, SPON1, PTK2, CXCL8, IL17B, FAM107B, NGF, NANOG, EPHB2, A2M, KLK6, CCL7, ADSL, CCL25, LRP1B, SERPINF2, CHST15, PLA2G10, EDA2R, MMP13, UFM1, MATN2, HNRNPAB, EFNB1, FCGR1A, F5, CLEC4M, CFL1, TNFRSF12A, BST1, B2M, NAPA, SNX4, CCL2, CXCL10, EIF4G2, LTBR, PLAT, TIE1, NRG4, TFF2, TPO, IL36R, TFPI, PSPN, CCL21, UNC5D, ARSB, ECM1, CHKB, EPHA2, LSAMP, PRKCI, ANGPTL4, TNNI2, SERPINA6, IGFBP4, PDE3A, LMNB1, CAMK1, TNFSF12, BOC, GRN, LYPD3, CASP10, FSTL1, PPY, EPHB6, FGF1, PLA2G2E, CD38, HMGB1, NPPA, COLEC11, DYRK3, PTK6, CD36, IL10RA, AK1, CCL23, TPT1, WNT7A, DPT, GDI2, KLK5, PTH, F7, CLIC1, IL10, PCSK7, SNCA, EFNB2, SOD3, CCL13, WNK3, CDKN1B, SERPING1, ICAM2, PRDX5, LCMT1, IGFBP3, AFM, FGFR3, DIABLO, ASAH2, CHL1, IL9, OMD, PIM1, TG, IL17F, SCARF2, IFNA10, GFRA3, CBX5, HAPLN1, CD200, KDR, IL5, APOB, FCER2, GHRL, CFP, CCNB1, WIF1, FGG, LGALS3BP, CHEK2, IDS, PLG, SMAD3, SIRT2, PPIE, HSPB1, ADM, ERAP1, KLKB1, LRP1, IL22RA2, CTSV, CX3CL1, SPHK2, CD47, STK17B, C9, FST, IL1B, SERPINA7, PPIB, SBDS, CKAP2, GCG, FGF17, TPM1, AURKA, MMP3, MMP1, RET, DCTPP1, ULBP3, PLA2G7, NRG1, FETUB, CA13, BMX, SHH, CD93, SORCS2, BGN, PTPN1, ELANE, IFNAR1, PIANP, CAMK2D, CCN6, EPB41, FUT3, TBP, MAPKAPK3, MICA, S100A12, MICB, POR, HIBADH, VTA1, FGF6, MUC1, SPP1, GDF9, CCL14, GRB2, AKR7A2, ANGPT1, PPIA, FN1, MAPK8, ADAMTS1, PRDX6, TNFRSF11A, INHBA, CST4, KEAP1, LDHB, MAP2K1, BCL2L2, LY9, CD40LG, DDX19B, ARTN, NID1, GFRA1, RSPO4, TGFB2, HK1, SIGLEC1, SPARC, TGFBR2, LUM, IL7R, BMP6, IFNA7, IL4, SNRPF, METAP1, BCL6, IL13, PRKCD, NAGK, PDE11A, NME1, IL2, BIRC5, PDIA3, SEMA6A, CCN4, BCAR3, HRG, H2BC21, NCK1, CRISP3, BMP7, C1R, PI3, PTGS2, RGMA, HMOX2, BCAN, SYNCRIP, TIMP2, LPO, CSK, GSTA3, GDF15, TPM2, USP25, SECTM1, PLXNB2, UNC5C, DYNLRB1, HPGD, DHH, SFN, ANP32B, ICAM5, FABP5, EDA, SEMA3A, BSG, TP53, AGR2, LRPAP1, HPX, RPS7, SEMA5A, APCS, PROC, EPHA5, SHBG, STUB1, SERPINE2, MDK, BIRC3, AURKB, SPARCL1, TNFRSF14, ALB, PLK1, KPNB1, KIRREL3, CA10, RARRES2, OAS1, RBP4, HMGCR, CTSB, FLT3, F10, POSTN, IL17RD, CAT, HSPD1, SLITRK1, CNTN1, ANGPT2, FRZB, NSFL1C, TNFSF9, PYY, NTRK2, PSME3, EFNA2, TYMS, TPM4, CA7, FABP3, NCAM1, HNRNPA2B1, PDGFC, ADCYAP1, FOLH1, CDH12, CTLA4, CXCL1, TACSTD2, CDON, CNTF, PLA2G2A, CA1, ANXA5, MEPE, IL12RB1, NRXN3, KLK13, SELE, BTC, MAP2K4, PTPN2, IL16, ANK2, EFEMP1, C2, STIP1, ECE1, ENG, STAB2, SLITRK5, RASA1, LCK, CRK, CCL8, PRSS27, PRKCA, CAMK2A, IL6, CST3, ARSA, GDF11, ASGR1, TGFBI, H2AC25, COTL1, KNG1, VIP, VAV1, INSR

Column: 41467_2022_34873_MOESM7_ESM.xlsx-FIGURE_4_PANEL_D-Protein
Genes (71): TNC, IL2, IL13, TFF3, MMP7, EPO, C3, EGFR, SERPINA1, AR, IL6, VCAM1, MMP2, IL16, AGRP, CCL2, PGF, MMP9, TNFRSF1B, PYY, SERPINA3, SERPINA7, SERPINE1, IL5, CCN2, CSF3, EREG, HSPD1, IL7, SHBG, BMP6, TF, FGF4, CD5L, CLU, BDNF, CNTF, MMP1, CCL7, IL25, IL10, PRL, IL11, CD40LG, CCL25, MIF, MMP3, BTC, FAS, MPO, B2M, PAPPA, IGF1, IL1B, IGFBP2, IL4, S100A12, VEGFA, MMP10, CXCL8, OLR1, AFP, CCL5, IL3, SOD1, CXCL9, CXCL13, CSF2, ICAM1, NPPB, HGF

Column: 41467_2022_34873_MOESM1_ESM.pdf-0-Unnamed_1
Caption: analyte. Results were adjusted by Benjamini & Hochberg method with alpha <0.05. We identified 25**1**  Supplementary Information
Genes (18): CD5L, B2M, PRL, CCL23, MMP7, CCL18, CD40LG, EPO, C3, HGF, SERPINA3, CXCL13, VEGFA, IL2, FAS, TNFRSF1B, PGF, AGRP

Column: 41467_2022_34873_MOESM1_ESM.pdf-1-Unnamed_0
Caption: analyte. Results were adjusted by Benjamini & Hochberg method with alpha <0.05. We identified 25**1**  Supplementary Information
Genes (6): TF, TNF, PAPPA, ICAM1, IL6, MIF

Column: 41467_2022_34873_MOESM5_ESM.xlsx-Sheet1-Entrez_Gene_Symbol
Caption: with the least detectable dose, defined as the concentration interpolated from the mean, plus **3**  Supplementary Data 3
Genes (131): CD40LG, PDGFB, CCL20, CHGA, CCL2, SERPINE1, VEGFA, CXCL13, IL5, PPY, FASLG, SHBG, NGF, IL25, AGT, IFNG, MMP9, AGRP, LEP, BTC, F7, NRCAM, CLU, CCL1, SCT, IL11, IL1B, VTN, THPO, ANGPT2, MIF, F3, TNF, CKB, EREG, CCL7, CSF2, MB, ADIPOQ, APCS, CD5L, MMP10, HP, CSF3, PAPPA, CCL25, CXCL5, IL1RN, AHSG, A2M, IGFBP2, APOB, SERPINA7, PROS1, TFF3, IGF1, B2M, KLK3, S100A12, FGF2, ICAM1, FAS, NPPB, CCL11, IL6R, SPP1, CXCL8, AGER, MMP1, IL16, GH1, IL6, PYY, CCL8, CXCL9, SELE, APOD, XCL1, CXCL1, FABP3, CNTF, MMP2, MMP3, TGFB3, VCAM1, SOD1, IL4, IL13, APOE, FGF4, EGFR, IL10, CCL26, INS, TNFRSF1B, LTA, CCL23, PGF, CCL16, IL2, BMP6, IL7, CCL13, IL3, MPO, SERPINA1, BDNF, AREG, CST3, CCL3, CCL18, AFP, CCN2, PRL, HSPD1, APOA1, CFH, TF, IL1A, EPO, CCL5, RETN, MMP7, SERPINA3, CXCL10, HGF, TNC, C3, GCG, OLR1, CCL22
